Paper: PMC5419556
Source: Rummagene, which extracts columns of genes from supplementary tables. Genes are given as human symbols even where the study used another organism, and not in the table's order.

Column: pone.0175657.s001.xlsx-Age_MALDR_DE_genes-gene_name; pone.0175657.s001.xlsx-Age_MALDR_DE_genes-gene_id
Caption: Ratio genes. The complete table of age MAR genes is available in supplemental material **S1 File**  Gene tables.Spreadsheet file containing the following tables:Age_MALDR_DE_genes: Listed age-related differential expressed (age MAR) genes.Age_MALDR_GO: Listed enriched GO terms for age MAR genes.Age_MALDR_KEGG: Listed enriched KEGG pathways for age MAR genes.Gender_EQLF_DE_genes: Listed gender related differential expressed (gender DE) genes.Gender_EQLF_GO: Listed enriched GO terms for gender DE genes.Gender_EQLF_KEGG: Listed enriched KEGG pathways for gender DE genes.Location_EQLF_DE_genes: Listed location related differential expressed (gender DE) genes.Location_EQLF_GO: Listed enriched GO terms for location DE genes.Location_EQLF_KEGG: Listed enriched KEGG pathways for location DE genes.Literature_selected_genes: Listed DE values for genes associated with senescence or fibroblast ageing.(XLSX)  Click here for additional data file
Genes (38): ACSS3, ADGRL4, ATOH8, BACE2, CKB, CNN1, CPZ, CRISPLD2, DDR1, EHD1, ELAPOR2, ENC1, ERRFI1, EVA1A, FGF13, FGFRL1, FILIP1L, GJA1, HSPB7, ID1, ID3, KCNC4, PENK, PODXL, PPP1R3C, PRPS1, PRRX2, ROBO1, SACK1G, SEPTIN5, SERTAD1, SH2D4A, SMAD7, SNAI1, SPHK1, STC1, TRNP1, ZNF385D

Column: pone.0175657.s001.xlsx-Age_MALDR_KEGG-Genes
Genes (6): ACSS1, CKB, FGF13, GJA1, PRPS1, SPHK1

Column: pone.0175657.s001.xlsx-Gender_EQLF_DE_genes-gene_id
Genes (101): ADAM29, ADGRG7, ADRB1, AKR1C8, APLN, ATP2B2, BATF, BMP6, BPIFB1, C2CD4A, CACNG6, CADM3, CBY2, CCDC190, CCDC3, CD93, COL22A1, CSMD1, DBX2, DDX3Y, DHCR7, DIO3, EIF1AX, EIF1AY, EPHA5, FABP3, FABP7, FDPS, FHL5, FLG, FMO3, FOXS1, GABRQ, GBX2, GCGR, GEMIN8, GRK1, HIVEP3, HMGCR, HMGCS1, HS6ST3, HSFY2, IGSF1, IL26, IL27, KDM5C, KDM5D, KRT4, KRTAP5-2, LCE4A, MSLN, MSMO1, MYH3, MYH8, NELL2, NKX2-5, NLGN4Y, NLRP2, NPY4R, NPY4R2, PDE9A, PDZRN4, PF4, PF4V1, PLEKHG4B, PNLDC1, PPDPFL, PUDP, PWWP3B, QRICH2, RARB, RBMY1B, RBMY1F, RBMY1J, RPS4X, RPS4Y1, SCN2B, SCT, SEMA5B, SLC38A11, SLC6A11, SLCO1C1, SRY, ST6GAL2, STXBP5L, SULT1C2, SYAP1, SYT15, SYT15B, TDRD12, TEX26, TMEM130, TMEM59L, TMSB4Y, TREM1, TRPM3, USP9Y, UTY, VWC2, ZFX, ZFY

Column: pone.0175657.s001.xlsx-Gender_EQLF_DE_genes-gene_name
Genes (101): ADAM29, ADGRG7, ADRB1, AKR1C8, APLN, ATP2B2, BATF, BMP6, BPIFB1, C2CD4A, CACNG6, CADM3, CBY2, CCDC190, CCDC3, CD93, COL22A1, CSMD1, DBX2, DDX3Y, DHCR7, DIO3, EIF1AX, EIF1AY, EPHA5, FABP3, FABP7, FDPS, FHL5, FLG, FMO3, FOXS1, GABRQ, GBX2, GCGR, GEMIN8, GRK1, HIVEP3, HMGCR, HMGCS1, HS6ST3, HSFY2, IGSF1, IL26, IL27, KDM5C, KDM5D, KRT4, KRTAP5-2, LCE4A, MSLN, MSMO1, MYH3, MYH8, NELL2, NKX2-5, NLGN4Y, NLRP2, NPY4R, NPY4R2, PDE10A, PDE9A, PDZRN4, PF4, PF4V1, PLEKHG4B, PNLDC1, PPDPFL, PUDP, PWWP3B, QRICH2, RARB, RBMY1B, RBMY1F, RBMY1J, RPS4X, RPS4Y1, SCN2B, SCT, SEMA5B, SLC38A11, SLC6A11, SLCO1C1, SRY, ST6GAL2, STXBP5L, SULT1C2, SYAP1, SYT15, TDRD12, TEX26, TMEM130, TMEM59L, TMSB4Y, TREM1, TRPM3, USP9Y, UTY, VWC2, ZFX, ZFY

Column: pone.0175657.s001.xlsx-Location_EQLF_DE_genes-gene_id
Genes (39): AARD, ADGRF5, AKR1C8, BIRC7, CACNG6, CCDC3, CCKAR, CILP2, CSMD1, DIO3, FHL5, FLG, FNDC1, FOXA2, GCGR, GRK1, HS3ST1, IGSF1, IP6K3, KRT4, LAMP5, MPPED2, MYH3, NPY4R, NPY4R2, PPP1R1B, RSPO2, SAA1, SCT, SHOX, SLC7A3, SOX17, SYCE1, SYT15, SYT15B, TDRD12, TNMD, TREM1, TRPM2

Column: pone.0175657.s001.xlsx-Location_EQLF_DE_genes-gene_name
Genes (38): AARD, ADGRF5, AKR1C8, BIRC7, CACNG6, CCDC3, CCKAR, CILP2, CSMD1, DIO3, FHL5, FLG, FNDC1, FOXA2, GCGR, GRK1, HS3ST1, IGSF1, IP6K3, KRT4, LAMP5, MPPED2, MYH3, NPY4R, NPY4R2, PPP1R1B, RSPO2, SAA1, SCT, SHOX, SLC7A3, SOX17, SYCE1, SYT15, TDRD12, TNMD, TREM1, TRPM2

Column: pone.0175657.s001.xlsx-Literature_selected_genes-gene_name; pone.0175657.s001.xlsx-Literature_selected_genes-gene_id
Genes (36): CALR, CCL1, CCL13, CCL2, CCL3, CCL4, CCL8, CCN2, CCNA2, CCNB1, CCND1, CDKN1A, CDKN2A, COL1A1, COL1A2, CSF2, CXCL3, CXCL8, E2F1, GADD45A, ICAM1, IGFBP7, IL1A, IL6, ITGA2, ITGB1, JUN, LIG4, MMP1, MMP10, MMP3, TBX3, TERF2, TGFB1, TNFRSF11B, XRCC4
